Paper: PMC11793806
Source: Rummagene, which extracts columns of genes from supplementary tables. Genes are given as human symbols even where the study used another organism, and not in the table's order.

Column: ajc-29-2-52.nxml-Table_1-Genes
Genes (24): NFE2L2, MT1G, HSPB1, CARS1, NCOA4, SLC1A5, CS, GPX4, CISD1, CDKN1A, FANCD2, ACSL4, SLC7A11, RPL8, TFRC, GLS2, HSPA5, SAT1, ATP5MC3, DPP4, LPCAT3, EMC2, FDFT1, ALOX15

Column: ajc-29-2-52.nxml-Table_2-Genes
Genes (7): RB1, HIF1A, ID3, MEF2C, ZNF24, HDAC2, ATM

Column: ajc-29-2-52.nxml-Table_4-Genes
Genes (10): CTLA4, SIGLEC15, HAVCR2, LAG3, CD274, ITPRIPL1, IGSF8, PDCD1, TIGIT, PDCD1LG2
